Paper: PMC5522106
Source: Rummagene, which extracts columns of genes from supplementary tables. Genes are given as human symbols even where the study used another organism, and not in the table's order.

Column: oncotarget-08-42789.nxml--Gene_symbol
Caption: cells; its modulation was not explored in human cell lines (Figure 5A 5B, Table **3**)  Fold changes of specific genes after treatment by citalopram or escitalopramCitalopramAURKABARD1BIRC5CCNA2CCNE1MYBL2MYCNE2F1
Genes (8): MYCN BARD1 MYBL2 E2F1 BIRC5 CCNA2 CCNE1 AURKA
